Source: Rummagene, which extracts columns of genes from supplementary tables. Genes are given as human symbols even where the study used another organism, and not in the table's order.

Genes (307): DCLK1, BCL2L1, SELENOK, BATF3, SPACA3, RNASE6, PTPRC, TBK1, IFIH1, CFL1, STAT1, RIGI, IFT54, DDX21, BST2, POLR3F, CXCL10, CXCL9, IFIT1, DDX3X, SLFN11, IFNL3, IFNE, PLSCR1, XPR1, TRIM56, IFNA4, LYST, DHX9, FGR, IFNA5, ZMYND11, CCL11, IFIT5, AGBL5, CCL22, IFNA21, CXCL12, URI1, CCL5, ABCC9, TRIM11, MX1, POLR3K, IRF3, LSM14A, IFITM3, IFNA2, TNFSF4, CCL19, LILRB1, IFI16, IL33, HTRA1, IFNGR2, GATA3, TRIM34, YJU2B, DDX1, GSDME, APOBEC3G, DHX36, IFITM1, MMP12, ENO1, GPATCH3, ANKRD17, DNAJC3, EXOSC4, HERC5, RRP1B, FOXP3, IL12B, CD207, DEFA3, IL12A, TICAM2, PQBP1, POLR3G, CLU, APOBEC3C, F2RL1, TRIM44, CHRM2, TRIM6, RTP4, ZNF175, TLR8, MUL1, BCL2, ELMOD2, TKFC, BCL3, MICB, BECN1, AZU1, TBX21, CXCR4, ARF1, POLR3B, IFNA17, IFNAR1, DUOX2, MAVS, VWCE, CCT5, IRF1, PML, POLR3C, NPC2, DTX3L, NCBP3, NLRP3, MAPK14, IFNA10, TLR3, TRIM15, ITCH, HMGA2, NLRX1, SAMHD1, NOP53, IFIT1B, CGAS, DDX41, FADD, GBP3, KCNJ8, CNOT7, CD40, TSPAN32, ZC3HAV1, SERINC5, HYAL1, GBP1, CARD9, RNF26, PUM2, PMAIP1, CCL4, RNF216, IL2RA, TLR7, CREBZF, HSPB1, MX2, SPON2, IFNA1, IFNG, ODC1, POLR3A, APOBEC3D, LAMTOR5, APOBEC3H, IL6, IRAK3, DEFA1, IL1B, TNF, IVNS1ABP, OAS3, TSPAN6, USP17L2, BNIP3, IFNB1, DDX60, UNC93B1, STMN1, TRAF3IP2, GTF2F1, IL23A, IFNK, OAS1, ISG15, TNFAIP3, BIRC3, ADARB1, ISG20, ILF3, AP1S1, IFIT2, AIMP1, XCL1, PARP9, PCBP2, MAP3K14, SERINC3, C1QBP, IKBKE, CRCP, HYAL2, NLRC5, APOBEC3F, BNIP3L, RSAD2, IFNA7, IFNL1, CHUK, RNASE2, IL12RB1, AIM2, OAS2, BIRC2, TRIM5, APOBEC3B, STAT2, ACTA2, BAD, TARBP2, IFIT3, IFNA16, IFNAR2, STING1, IFNLR1, SLFN13, HYAL3, IRF5, NT5C3A, IL27, IRF9, FAM111A, IRF7, DDIT4, BANF1, DMBT1, RNASE1, BTBD17, LGALS8, TRAF3, IFNA6, RIOK3, CDK6, TICAM1, EEF1G, UFD1, IFNA14, TPT1, AICDA, IKBKB, IL10RB, AGBL4, OASL, RELA, POLR3D, POLR3H, PYCARD, PPM1B, EIF2AK4, IFI44L, MICA, BPIFA1, DHX58, ATG7, NPLOC4, IFNL2, IFITM2, RNF125, SEC14L1, EXOSC5, EXOC1, ABCF3, RNASEL, DDX17, CYP1A1, APOBEC1, FMR1, MST1R, TRIM22, OPRK1, POLR3E, APOB, LGALS9, ZC3H12A, HMGA1, IL23R, MAPK11, APOBEC3A, PUM1, IFNA8, PIM2, RPS15A, IRGM, IFNW1, IFI44, HNRNPUL1, SRC, IRF2, FOSL1, SETD2, IFNGR1, UNC13D, ADAR, CCL8, PRKRA, EIF2AK2, GBF1, IL15, GPAM, SIN3A, IKBKG, PENK, PRF1, PSMA2, BCL2L11, FCN3, TRIM25, NLRP9
Column: 10528_2022_10221_MOESM1_ESM.xlsx-Table_S1-Table_S1_GenBank_accession_numbers_of_all_genes_used_in_this_study
Caption: Supplementary file1 (XLSX 88 KB)

Genes (18): ADARB1, BST2, F2RL1, BTBD17, IFNAR1, DDX1, OPRK1, OASL, TRAF3, STAT1, APOB, POLR3K, CCT5, TBX21, LGALS8, IL33, EIF2AK2, CRCP
Column: 10528_2022_10221_MOESM1_ESM.xlsx-Table_S2-Table_S2_REGs_list_of_the_whales_using_two-ratios_model_with_unfiltered_multiple_sequence_alignments
Caption: Supplementary file1 (XLSX 88 KB)

Genes (16): LGALS8, CCT5, F2RL1, STAT1, APOB, CRCP, BPIFA1, ADARB1, OPRK1, POLR3K, IL27, BIRC3, RRP1B, IFNAR1, GTF2F1, TBX21
Column: 10528_2022_10221_MOESM1_ESM.xlsx-Table_S3-Table_S3_REGs_list_of_the_whales_using_two-ratios_model_with_filtered_multiple_sequence_alignments
Caption: Supplementary file1 (XLSX 88 KB)

Genes (12): YJU2B, HERC5, PARP9, CRCP, NT5C3A, POLR3K, PENK, PTPRC, LYST, DDX60, IFNAR1, RNASE2
Column: 10528_2022_10221_MOESM1_ESM.xlsx-Table_S4-Table_S4_PSGs_list_of_the_whales_using_branch-site_model_with_unfiltered_multiple_sequence_alignments
Caption: Supplementary file1 (XLSX 88 KB)

Genes (13): IFNAR1, NT5C3A, YJU2B, CRCP, PARP9, RNASE2, LYST, BPIFA1, ABCC9, OAS1, POLR3K, PTPRC, DDX60
Column: 10528_2022_10221_MOESM1_ESM.xlsx-Table_S5-Table_S5_PSGs_list_of_the_whales_using_branch-site_model_with_filtered_multiple_sequence_alignments
Caption: Supplementary file1 (XLSX 88 KB)

Genes (158): ISG20, IFIT5, TRIM15, IRF5, ANKRD17, OASL, BTBD17, BNIP3, IL15, TLR7, FOXP3, TRIM6, FADD, MAVS, ABCF3, HNRNPUL1, GPAM, STAT2, IKBKG, BCL2L1, CCL11, IFNE, YJU2B, POLR3F, MST1R, TLR3, BST2, ZC3HAV1, CLU, IL27, DDX60, RNASE6, NLRC5, BPIFA1, DTX3L, PQBP1, IFNGR2, LGALS9, C1QBP, FGR, PUM2, IL10RB, FMR1, ILF3, IVNS1ABP, GTF2F1, CREBZF, AGBL5, HERC5, EXOC1, STAT1, TRIM25, MAP3K14, NLRP3, TNFSF4, VWCE, ATG7, PENK, POLR3C, OPRK1, NLRP9, SETD2, SAMHD1, CHRM2, ADARB1, STING1, AZU1, IKBKB, BCL3, GPATCH3, MX1, IFIH1, RSAD2, F2RL1, UNC93B1, TRIM44, CCL19, TRAF3IP2, NT5C3A, ABCC9, MAPK11, IFNG, CCT5, BIRC3, SLFN11, LSM14A, TICAM2, ADAR, OAS1, DDX21, TNFAIP3, RNF26, DDX1, DHX9, RNASE1, EIF2AK4, IFNGR1, TARBP2, IFNAR2, IL2RA, MUL1, IFNAR1, RRP1B, DHX36, AIMP1, AGBL4, LYST, CXCL9, IFT54, SPON2, POLR3D, IL12A, ODC1, RNASEL, SERINC3, HYAL1, IL23R, URI1, RELA, IRF2, IFNLR1, DNAJC3, RNF125, ZC3H12A, GBF1, IRAK3, PML, EXOSC4, DMBT1, PYCARD, POLR3E, LGALS8, IL6, ISG15, NCBP3, DUOX2, TBK1, IL12RB1, TNF, NLRX1, ZMYND11, PIM2, RIOK3, TBX21, TRAF3, BCL2L11, XPR1, RNASE2, PTPRC, CD207, BIRC2, DHX58, IL1B, HSPB1, TICAM1, RNF216, TLR8, APOB
Column: 10528_2022_10221_MOESM1_ESM.xlsx-Table_S6-Table_S6_Unique_amino_acid_changes_of_the_whales
Caption: Supplementary file1 (XLSX 88 KB)

Paper: PMC8949644
